Paper: PMC9479036
Gene lists read by software from the paper's tables and supplementary files (Rummagene). Names were converted to human gene symbols, whatever the organism studied; row order is not kept.

Column: 10.1182-2022015629_bloodbld2022015629-suppl5.xlsx-DEL__vs_EV_gene_summary-Unnamed_1; 10.1182-2022015629_bloodbld2022015629-suppl5.xlsx-DEL-_vs_DEL_gene_summary-Unnamed_1; 10.1182-2022015629_bloodbld2022015629-suppl5.xlsx-DEL-_vs_EV_gene_summary-Unnamed_1; bloodBLD2022015629-suppl5.xlsx-DEL__vs_EV_gene_summary-Unnamed_1; bloodBLD2022015629-suppl5.xlsx-DEL-_vs_DEL_gene_summary-Unnamed_1; and 1 more
Caption: Supplement File 9
Genes (174): ACTL6A, ACTL6B, AIFM1, ALG1, ALG11, ALG12, ALG14, ALG2, ALG3, ALG5, ALG6, ALG8, ALG9, AP2M1, AP2S1, ARCN1, ARF1, ARID1A, ARID1B, ARID2, ASNS, ATF4, ATF6, ATP6V0D1, B4GALT1, B4GALT2, B4GALT3, BANF1, CALM1, CALR, CAMKMT, CARM1, CCND1, CDK4, CKS1B, COPB1, COPB2, COPE, COPRS, CXXC1, DAD1, DCP2, DCTN1, DDIT3, DDIT4, DDOST, DDX10, DNAJB9, DNMT3A, DOLPP1, DPAGT1, DPM1, DPM2, DPM3, EEF2, EEF2KMT, EIF4A1, EIF4A3, EIF4E, ERGIC3, ERN1, ETFB, EXOSC1, EXOSC2, EXOSC4, EXOSC5, EXOSC9, FOS, FUT8, GALNT15, GANAB, GBF1, GFUS, GMPPB, GOSR2, GPI, HERPUD1, HK2, HMBS, HSP90B1, HSPA5, HSPA8, HSPA9, HYOU1, IMP3, JAK1, JAK2, KHSRP, KIN, LSM4, MAN1A1, MAN1A2, MAN1B1, MAN1C1, MAN2A1, MAN2A2, METTL21A, METTL22, MGAT1, MGAT2, MGAT3, MGAT4A, MGAT4B, MGAT5, MGAT5B, MOGS, MPI, MTHFD2, NANS, NAPA, NFYB, NHP2, NOLC1, NOP14, NOP56, PBRM1, PDIA6, PGM1, PGM2, PMM2, POP4, PPP1R15B, PPP2CA, PREB, PRMT1, PRMT3, PRMT5, PRMT6, PRMT7, PTEN, PTPN1, RBBP7, RFT1, RPN1, RPN2, RPS14, RRP9, SDAD1, SEC22B, SEC24D, SEC31A, SHC1, SKIC3, SLC1A4, SLC2A1, SLC7A5, SMARCA2, SMARCA4, SMARCB1, SMARCC1, SMARCC2, SMARCD1, SMARCD2, SMARCD3, SMARCE1, ST6GAL1, STAT3, STAT5A, STAT5B, STT3A, STT3B, TMED10, TMED2, TSPYL2, TXNIP, UGP2, USO1, VCP, VCPKMT, WDR5, WDR77, XBP1, YWHAZ, ZBTB17
